Source: Rummagene, which extracts columns of genes from supplementary tables. Genes are given as human symbols even where the study used another organism, and not in the table's order.

Genes (7): IL5, IL2, IL6, IL4, TNF, IFNG, IL10
Column: pone.0260627.s004.doc-0-Unnamed_0
Caption: but any release of IL-2, IL-4, IL-5, IL-10 or very low level of IFN-γ (**S4 Table**)  BALF cytokines quantification.Lung BALF cytokine quantification in mice infected mice by intratracheal (IT) and oropharyngeal (OP) techniques and vehicle (VEH) or tigecycline (TGC) treated. Data expressed as mean concentration (pg/mL) ±SD. Abbreviations. IFN-gamma: interferon-gamma; IL: interleukin; KC/GRO: keratinocyte chemoattractant/human growth regulated oncogene; TNF-alpha: tumor necrosis factor-alpha.(DOC)  Click here for additional data file

Paper: PMC8638993
